Source: Rummagene, which extracts columns of genes from supplementary tables. Genes are given as human symbols even where the study used another organism, and not in the table's order.

Genes (5): VTN SLC40A1 TNIP1 SRI SYNM
Column: fneur-13-947379.nxml--Unnamed_0

Paper: PMC9360611
